Gene lists read by software from the paper's tables and supplementary files (Rummagene). Names were converted to human gene symbols, whatever the organism studied; row order is not kept.

Genes (1656): MYH15, EYA3, MPST, CHSY1, JOSD2, RPA3, PDP2, ZNF433, SPATA22, OTUD6B, ACADM, DERL2, UTP11, PSMD14, ATP2A2, ENDOG, FOXK1, ZNF195, DNAH12, DDB1, OR5P3, CYP2F1, MYBPC2, UBTF, MANBA, GPATCH3, NELL1, TSSK6, CCR5, COMT, NCS1, RABL3, LDHC, EIF2A, GTF2H2C_2, OSBPL6, ABHD17B, ACER2, SCRN3, SLC8A1, SPDYE1, CYS1, FNTA, EGLN1, ZNF10, NOTUM, UNCX, C1orf35, FOLR1, S1PR2, CLEC4D, OR7D2, TSLIG3B, GPBP1, DNAJC6, SIRT5, ELN, SERPINB2, OR11H4, SYCP1, PKP4, ZZZ3, CLTCL1, ACADVL, KRIT1, RUNX1T1, SIGLEC7, CIDEA, LIPT1, FSIP1, RNH1, MESP2, IARS2, PHF23, ARV1, MID1, NRGN, RPP30, PRKDC, NHERF2, MYL2, ZNF331, FLG2, NDRG4, USP39, FCRL5, ZC3H12C, FLCN, PUS1, PMVK, MTERF3, SLC25A4, UBE2N, YIPF4, ANP32A, FAM110A, CTU2, ALG2, TAS2R41, CEACAM16, PRRG1, PCDHGB4, ONECUT2, ALDH18A1, ZNF414, RFC1, LIN7B, ADPRHL1, IDH3B, PHF20, KY, ATP5F1C, ADGRE2, ANKRD9, RUNX2, AMELY, SLC6A17, OR4D1, ABCC1, ARHGEF10L, ZNF133, RPUSD1, CNGA3, TBX21, HNRNPH2, POP7, HYLS1, CCDC85A, MOSMO, SDC3, CLIC4, PPM1N, SOX9, THSD7B, PJA2, XPR1, MAGEC3, OR9A2, JDP2, NDUFAF5, XPA, C2orf68, DDX49, QTMAN, ADARB2, ACSL3, HYDIN, TNFRSF4, HDLBP, CTDSPL2, CRYBG1, MAP4, AGRN, SLC44A4, DNAH14, BAG6, ADAMTSL4, ALKBH3, FKBP3, ZNF80, MMAB, TMT1B, RTCA, ARRDC2, SLC25A26, OSBPL9, MOCS2, CORO6, PGAP1, ILDR1, RAB11FIP2, CPAMD8, AGL, ETNK1, SF3B3, PPDPFL, STMND1, OR6Y1, CNOT11, NR2C1, CGGBP1, SEMA6D, KRT76, AASDHPPT, PABPN1L, GRIA3, COXFA4L3, SAMD11, CAMK2B, DSG2, PDLIM3, UMODL1, RGS3, FLVCR2, MRPL10, MAP2K6, ZNF821, ADAMTS13, SMIM12, CNBP, CACNG1, TMEM200A, ATL2, OR8K5, RSU1, CTNND1, TLE4, KDF1, CCDC89, RNF146, SSR2, ALX4, METTL13, MYL6B, SLC25A43, RFFL, ADAM12, C5orf47, SCO1, HOXA2, FARS2, RTN2, COG1, OR1Q1, UBR3, REX1BD, DNAI1, IDE, CA14, OMD, XK, DCHS2, CPLANE1, VDAC1, PSMA1, UVSSA, LNPK, DUSP26, TMEM95, NRAP, LILRB5, ZNF691, CACNB2, H3-4, SP100, KCNMB4, ZFAND1, DNTTIP1, ACKR4, COQ3, ARL4A, MMP17, BOLA3, PLA1A, AXDND1, EXTL1, NR4A3, EDN2, PGLYRP3, EGFR, HOMER1, CD80, EML2, CATSPERE, GNA14, GUCA1B, USP48, SLC7A5, HCFC1R1, DERL3, DAAM1, MTMR2, SCCPDH, CASD1, FOXI3, MPO, RPS24, ZNF551, TOP6BL, STIP1, LYPD5, KCNB2, TOB1, HCAR1, CPNE2, LYAR, PRDM14, CLASP2, PRIMA1, GORAB, NNT, SLC39A9, LRRC20, RBM41, SLC33A1, RSPH6A, EHMT1, TBX6, PLXNB2, IL33R, MPRIP, KIR3DL2, LSS, MYOD1, HINT3, ZNF599, INTS4, CSTPP1, EPDR1, SPAST, GNG8, NTPCR, SH2B2, SLC41A3, CCDC184, LDHD, PTCD2, SCFD2, P2RY6, LIPJ, PKMYT1, KCNE3, HEATR9, WBP2NL, TSPAN2, FOXN3, CBLN3, WNT6, BEST3, MAN2B2, GAD1, NECAB1, PYGL, ABCA8, SEC24B, SPDYE8, MRPS35, GAN, OPRL1, PNCK, ZNF160, ASAP1, PDCD6IP, MLH1, ADORA1, WDR83OS, KSR2, ZNF134, ROPN1B, ZNF423, WDR4, ABHD18, TTLL1, GABPB1, TWF2, MCTP1, PGK2, PKIA, GET4, MAP3K20, FBXO32, ZNF883, SSU72, TP63, ELOC, CFAP90, CMIP, MIXL1, ESR2, PDE6D, WAC, ECPAS, TSGA10, HNRNPA2B1, ANKRD35, ITGB4, IAPP, PDAP1, ANKRD36B, MEGF10, ENPP6, ARL5B, CRHR1, CHST2, PGAM2, GXYLT2, ADAM32, DMD, NXPH4, POLQ, ZNF425, L3HYPDH, ONECUT3, USP37, TSR1, TCEAL7, RDX, SGPP2, CCDC106, ZNF665, PLEC, C11orf96, RBFA, COXFA4, SUPT20H, NECAB3, EIF3CL, MED10, YAE1, ENPEP, OR5K4, GTF2IRD1, CPA4, OR2B6, DHRS7C, NRG1, RBM48, VWA3A, ACYP2, SEPTIN2, NSFL1C, EPG5, EEF1B2, PSMA2, HECTD1, SIGLEC12, EIF5A2, SPATA16, BBS7, KYNU, EEF2KMT, COX5A, NFASC, C17orf58, NAA16, MYL10, PCDH11X, HPSE, HYAL2, VSNL1, MRPL23, NIBAN2, UBE2H, TMEM52, CNNM2, OIP5, UBR5, RBBP7, DPP6, KCTD5, TCF21, RAET1G, ASB11, PPME1, DTX2, ASAH1, NOS2, SH3BP5, KLHL28, DIPK2B, KRT34, ZNF835, THAP11, MAIP1, BCAP29, GAB1, KIF6, NR3C2, LGI1, DAG1, FKBPL, MUC5B, SPAG9, PABPC3, WLS, UBE2E3, TBC1D7, ZNF567, POC1B, EEF1D, BHLHE23, ARSD, AVIL, HERPUD2, RASL10A, COL6A5, OSGIN1, MAK, SQSTM1, TP53BP2, GPD1, DNAJC28, PSMC4, SHOX, IPO7, MRPL54, TGM7, CSNK1A1, SERINC4, TMTC3, CDH18, ASIC5, EBF2, ZNF518A, KRTAP11-1, MBTPS2, ANKZF1, CALML4, PTRHD1, ST8SIA1, TRIM37, RLIG1, ABHD17A, STOX2, CYSTM1, HSPB7, FPR2, H3C12, KRTAP17-1, FDXACB1, VPS13C, GMPPB, SLC37A3, TRIM23, MAP3K10, UQCR10, EDAR, TM4SF1, RBM27, HSPB9, RUMY2, NDUFV2, PDLIM7, CMSS1, HCRTR2, DES, LTBP3, CFAP144, IL4I1, PCDHB11, DMAC2L, ATAD2B, SNX3, PTP4A2, FGF13, KCND1, ABHD12, RTL8B, GM2A, ZFAND6, SMOC1, CISH, HARS2, FAM219B, PHKB, PSEN1, TENT2, SUCLA2, MAGEE1, ZC2HC1C, SYNM, DPF3, ATXN1, SPATA31F3, ETFDH, PEDS1, CD79A, GNPTAB, FIGNL2, BTBD1, SCN2B, DUX1, ADCY10, FLII, JPH2, EMC6, PCGF6, GGCT, CAPN2, PEG10, ITGA11, NRIP1, UBL3, RPS15, VEGFB, PCDHA9, HPS5, MVB12B, CCDC43, BPIFB3, DNASE1L1, CKAP2, ZNF219, PRG2, PKIB, SUCO, DTHD1, AKNAD1, NKPD1, AGRP, ZNF264, TNNT1, SHISA3, SLC26A9, ZNF2, CYCS, ABCD3, STX1B, PRDM8, DENND4C, HMG20A, TBC1D1, RAD51D, METAP1, ZNF394, CYB561, HNRNPUL1, QRFPR, DTWD1, ZNF527, ZNF460, MAP2K1, HDGFL2, SGO1, CNNM4, RFX3, CABP2, TMPPE, COG7, PTGES2, TDP2, GPS1, SMURF1, PXK, THAP4, CSNK2A2, FBXO9, ABCG1, LRRC39, CARNS1, CBY3, RHOD, CR1L, ZNF143, SEC14L5, RNASE10, NCMAP, SEC14L3, GPN3, VLDLR, COPS4, TNNI1, NOX5, KIF11, KLHL7, TROAP, NPHP1, PSME4, RAD50, HDDC2, SMIM13, OPRK1, PRKAG3, NOP9, NVL, INTS14, MRPL50, USP38, TVP23B, CDA, COQ9, SERPINE3, NUP160, PPP1R3F, PRMT1, SF1, CDPF1, SLC8A2, FSD1L, CLIP2, AGBL1, TUBGCP2, MACROD1, EXOSC3, SOCS7, TRAPPC2, CDH15, SRA1, PBRM1, MFAP3L, GLRX3, GRB10, OSER1, FOXD3, KLHL38, SLC9A2, GHITM, TMEM237, MIS18A, TMEM273, TSC22D3, SORCS3, MAPKAPK5, DYSF, SLC26A1, PAXBP1, MANSC1, KAZALD1, CIMIP2A, AKT3, OR2Y1, HNMT, ZSCAN5B, SERTM1, RTEL1, ASNSD1, DDIT4L, USE1, IL2RA, ANKRD37, RALY, CEL, NPLOC4, ZNF534, CWC22, ME2, ITGB1BP1, PRR23E, LDHAL6B, BZW2, WEE1, TPM3, NTMT1, CXXC5, ZNF106, MDH1, NKX2-4, BUB1B, LHX9, PVALB, IGFALS, PI15, ZNF772, GJA5, RAC1, PTGS1, HK1, KRTAP15-1, ANKS1B, SMPX, PLPPR5, ZNF302, DPM1, EFCAB8, RNF133, ISY1, PABIR3, MRPL45, UTP20, CPNE1, ANKRD30A, SULF2, CERCAM, DNAJB4, TNFRSF10C, OGDH, KTI12, OR8J1, PTP4A3, P2RY2, TREX2, KRT25, CCDC28B, DEAF1, TRMT10B, CMPK1, ASIC3, ARMH3, FBXL5, TATDN3, ATOH8, MYZAP, MYLK3, RPP40, RBM18, DSEL, NXNL2, CNOT7, RNF14, TERB2, LSM4, KDM4C, FEZ1, NLRP8, USP47, LRRC37B, BMPR1A, ECT2L, RP9, ATP5PD, RHOT1, PPP1R12B, TBC1D20, MLIP, DPH2, SPINT1, KLHL36, TAF7, KRTAP10-3, FXYD1, TFEC, RANBP2, RPS6KA3, BORA, CIPC, SETD4, DCAF15, COX7A1, SNUPN, SLC25A42, PGP, THUMPD1, UBQLN4, USP4, OR2A2, TMEM106B, FAIM, PSAPL1, SNRPG, CCDC68, CACNA1S, UBTD2, UFM1, CMKLR2, DAZ2, DNM1L, RAP1GDS1, MYOZ3, FOXO3, PSMA3, TBC1D23, RBFOX1, ORC6, FCRL6, MMS22L, ST3GAL3, TRPC4AP, POU6F1, DROSHA, RTN4, PTCHD4, PACS2, CD99L2, LNX2, KLC1, PMS2, MED26, SESN1, USP54, HPCA, DCAF11, CSNK1A1L, LAD1, CDYL2, GYG1, YME1L1, SRFBP1, APAF1, TRIP10, ACOX1, KIR2DL5B, KLC2, FKBP14, PSMG1, DVL1, GSR, PKP3, DIO3, LCMT1, METTL23, EPHA6, HS2ST1, PHF21B, TSPYL2, TNFRSF18, APPBP2, RIOK1, CCL1, LGALS3, NFATC2IP, CALHM4, SLC29A2, TSLIG2, UNC80, HSPB3, GALR3, ATP13A4, MS4A6E, RBBP8, LAMA5, MED17, HMX2, KLRC4, CDK10, MSH5, VPS13A, INTS6, MASP2, INTS6L, MERTK, KCNH6, ARPP21, CHD3, KPNB1, CTBP1, ACP7, TTLL8, FRS2, DSTYK, PPM1A, UBE3A, MRPL35, ZNF322, EPN2, MRPS5, C12orf60, HIGD2B, KIAA2013, ATP5PB, SCUBE2, SPART, PCDHGC3, CRCP, CCDC30, HBS1L, DCAF6, P2RY14, UNG, POLR2J, NCK2, RPS28, R3HCC1, MAPKAPK3, LAMTOR3, PINX1, DTNBP1, FAR1, HPSE2, LPA, CAMK2A, PLPPR2, MRAP2, RGP1, CLEC2A, TMEM33, CNTNAP4, PNPLA8, VAC14, ALDH4A1, LRRC2, ZFHX3, CITED2, TEX12, NDUFV3, NXN, RAD23B, FRAS1, ZNF627, MAP1A, NUP35, RNF113A, DCK, MALSU1, ZNF3, TRIM31, PES1, PGF, MYH2, PRAMEF22, USP13, RAD17, PUS7, MATR3, GRP, ALG12, C11orf68, ACTBL2, FEN1, HS3ST5, NPY5R, PPP2R3B, RIBC1, THOC7, PDK2, AGTR1, NHLRC2, ZNF407, DGKZ, LDAF1, FAM193A, CDKN3, PWWP3B, DEPDC7, DNAAF19, MRFAP1L1, PDK3, HIC1, TP53AIP1, TMEM164, MRPL21, PTPRU, BBIP1, C7orf57, ADAMTS2, C3orf62, KCNV2, TCP1, MT1H, DNAJC1, ZC3HAV1L, CLEC12A, ZBTB14, IPO13, USP7, PPP4R3C, TFEB, JHY, CPNE7, GUF1, MAP1LC3C, AMELX, CASQ2, ARX, JADE3, CMTM3, AAK1, PPP2CA, NFKBID, GIN1, RPL21, PBX4, ZNF430, LILRA6, NDUFB3, SELENOT, IQGAP1, ORC4, KANSL1L, RNF135, CRTAP, ASCC3, GKAP1, CS, ZC3H14, SULT6B1, ART3, GMPS, EFCAB10, RECK, SPATA31F1, EYA4, ECD, KCNC2, CCDC54, OCM2, ZMYM4, ERCC1, TMEM231, BTG2, ELFN2, CAPZA2, MYBPH, MEX3B, ATP5MC1, TNR, TRMT2A, EIF4E1B, TAB1, COL6A2, CLIC5, VGLL2, ABCA10, MUC4, VEZF1, NBPF3, OGFOD3, YWHAB, DUSP28, FLNC, MASP1, CEP350, GPRC5C, MTNAP1, TRIM54, BTN2A1, OVGP1, DNAJB5, FAM180A, CAMTA1, ZNF76, UBA3, C1R, SPO11, TXNRD3, GOLM2, ARHGAP11A, KLHL41, QKI, FRS3, RNF141, MRPL55, CNTD1, SGCD, HEATR3, XPO4, SSTR3, NUDCD3, PLD1, BICDL2, TIMM10B, CHAT, MAP7D1, UNC13C, LMX1B, USF2, DENND2B, CARM1, FIMP1, G6PC3, PLEKHH2, BLOC1S2, CNTN2, CCSER2, GFM1, SASH1, OXER1, TRAF6, ASB8, CELF4, LPAR3, SCG3, BEND4, SF3B1, REV3L, BCCIP, CAPN3, DNAJA2, NCDN, SLC71A2, CACTIN, CCDC74B, TRIM49B, SBK1, HAVCR2, NDUFAB1, MMP21, ILK, RFC2, FRA10AC1, COL28A1, UBL4A, IL5RA, EIF1AX, INAVA, AP5M1, PUDP, TNFSF13B, MITF, HLX, ZBTB16, ZNF705G, PCM1, CEP20, GEMIN6, CEP76, TBC1D22A, CLEC3A, OR10J1, ZNF628, CDIPT, PPP1R1A, PHETA1, GLIPR1L2, GPR19, MED7, OPA3, CELA3B, RDH11, KMO, ORC1, SMTNL1, OBSL1, ATG5, GAK, LAT, N4BP2L2, WARS1, TNPO1, MRPS28, SZT2, ELOVL3, SLC22A2, SFTPD, RAMP2, FYRD1, TYW1, SPACA6, RB1, ARIH1, OR5AP2, ATP5PO, CD320, UBAC1, ANKRD40, STK36, DTNA, COPS8, HIF3A, MYBPC1, G3BP2, ATAD1, MYL1, VWA5B1, AK6, MIX23, PRPS1, CPPED1, HUS1, MTX3, TMEM80, CCDC177, CIART, OR2B2, MRS2, SRSF3, ADRM1, MAST2, EFCAB7, DYNLT4, ZNF536, RBMS1, ZBED1, PREX2, DYRK2, C17orf107, PDE1C, TPRN, SMCHD1, SENP7, USP9X, NPL, ZNF846, ZNF197, PSG5, TUSC2, USP46, PRUNE1, MARCHF6, ZBTB47, DBNDD2, GSTM4, AGFG1, CYP2D6, TIA1, RBM24, ZBBX, BAD, MMP19, HMCES, LHFPL4, CALHM3, EPS15, PPP1R27, ADIPOR2, ETV6, COMTD1, CTNNB1, CRYBB2, STAU1, ATP1B4, FEM1C, PKIG, SPRY4, PDHX, BTBD3, MNAT1, SGTA, EIF4EBP1, INTS1, IQCF5, HSPA9, TIMM23, ACSF3, MORC3, RHBG, AMOT, MAPK8IP2, OTUD4, NAPG, GPD2, TOR1AIP1, MTX2, PSMD4, TET1, NHP2, ELMO1, TMPO, SPG21, BCAT2, NDUFAF3, ADM2, OR10H3, RUFY2, RASIP1, DNMT3A, KAZN, SLC16A13, DCAF8L1, NR3C1, FAM220A, KAT5, FLT4, ZGPAT, MTRR, OR4F15, KCNIP4, ZFP2, FTSJ3, TRIM55, MAPT, POLDIP2, KLLN, C17orf100, PPP1CC, SZRD1, UPK1B, NEXN, PPIL3, ROPN1, IFT56, TCAF2, ROBO2, CYP4Z1, RAD23A, PIGN, MYO18B, CCR2, FASTK, MAFF, KIF18A, SCEL, UQCC1, BLOC1S6, C3orf38, VSTM2A, SCN5A, ARHGAP6, MATK, SLC25A3, IFT38, GCNT1, ZNF799, MAEL, CENPB, OR14C36, MICU2, MAPK12, MRPL57, DLAT, ZNF736, RPP14, SHC2, YBX3, PRAMEF14, GRID2, BRMS1L, FBXW7, CYP4F3, KPNA1, HADHB, KRT18, ZNF282, MEF2D, DEF8, ANKRD16, MPHOSPH9, KIF5A, DDR1, TRPT1, FRMPD2, CCHCR1, ILRUN, CHRFAM7A, SNX19, LRRC1, PAH, NIPSNAP2, LEKR1, RAD51C, MAF1, TTC9, ZC3H15, OR4K13, HORMAD2, MYO18A, ZNF8, FXR1, UBE2M, ETV4, SNAPC3, FNDC4, GEM, MYL3, FBXO3, UTP23, MLX, NAV2, SOBP, GH1, LDB3, MRPL46, ZNF43, NCAN, RC3H2, ZNF358, ZBTB7A, NDUFS2, ZNF607, BAP1, TNS1, CLCN5, MYOT, HMGXB4, SMARCD3, ASIC2, BEX5, SAMD7, ZSCAN18, C1orf226, ABI2, DBNDD1, CHTOP, MUSTN1, SLC45A1, MAMSTR, RIIAD1, DTWD2, SLN, SVIL, ASAP2, RUMY1, MAP3K15, QTRT1, PPP1R8, DHRS7, NUDT7, ACTN2, PCDHA1, MECOM, TTLL2, UBE2D2, ACER1, DUSP8, ADGRB1, KCNQ4, TMEM185B, TMLHE, PRNP, RPL41, KIAA0930, FMNL2, TAS2R8, DCUN1D5, PRR27, RAPGEF2, BCL7A, SP8, H2AC7, DSPP, SGCB, MRPL33, CADPS, AGAP3, GRIK3, CRY2, ACSS2, KANK2, DNAJC24, DENND2C, LAMA3, ZNF605, NEDD8, ACYP1, DNAAF5, ITPRIPL1, BTNL2, WDR44, VPS39, GAPDH, HMGCLL1, CDC123, FOXP2, CIROZ, ALB, KCTD1, IL24, GSTT1, CHURC1, MEFV, ZER1, REG3A, IRX5, KCTD2, H2BC9, HSPBAP1, ABCB7, CLDN14, NDUFAF6, SEPTIN8, GLUL, MRPL27, VPS41, NUP188, KLHDC7B, UAP1L1, GMNC, UBE2T, SYPL1, CAB39L, RBL1, FRAT2, PLEKHG7, CXADR, CBLC, MRC1, PTCRA, ERO1B, TMEM202, MAP4K5, MSRB3, GEMIN7, APOBEC2, MYF6, LTN1, PAPSS1, SYNE4, PABPC1L2A, KRT78, GRIN3A, TMEM216, PHF13, RFXAP, POLR3H, MAPKAPK2, NEDD4, KDM5D, RMND5A, ZNF235, SRRD, SH3RF2, GOLGA7, CNOT8, PLEKHG5, OR9I1, TMCC1, ACHE, SLITRK5, NDRG3, NQO2, MRPS14, SAMD9L, STRADA, CSMD2, RMND1, PTPA, DNAH6, KCNJ12, G0S2, DYRK1A, FARP2, VCPIP1, ZNG1A, WDR47, SYNPO2L, FBXW8, PLPP2, LAMP2, PIAS2, GNAL, ATP2A1, THOC3, PCDH15, CNOT10, OGFOD1, BZW1, SH2D5, KREMEN1, ZNF586, SAR1B, GNL3, TRAPPC9, APLF, MTRF1, NKAPL, SKP2, RBMXL1, ERN1, PSMC6, PDK4, SWAP70, INF2, PLEKHJ1, RAPH1, NDEL1, PHF12, RTL8A, CEP89, STX2, SNX29, NDUFS4, THAP12, DFFA, ZNF681, KCNAB1, TPI1, EMC9, GYPE, KRTAP9-9, TEX35, ZNF577, POU2F3, HAT1, TMEM67, TAF8, SELENOS, BEND3, KATNAL1, CADM2, CSDE1, CCDC136, COX6B2, CCDC97, ZG16B, CSRNP3, UQCC3, MRPL43, NDUFA1, TOMM5, CDH8, TGM3, ZNF333, MYL5, ZXDA, SYPL2, NRBP1, OBSCN
Column: NIHMS1988356-supplement-1.xlsx-ST2_SkMus_DEG-Unnamed_1

Genes (1871): SERPINB6, CTNND1, CSRNP2, LRRC1, CELF4, CNPY1, NECAB3, NIP7, ADPRHL1, PRNP, PRTFDC1, JADE3, NRM, IL24, ZWILCH, VWF, SSR2, TBL1XR1, HTR1B, MROH5, PEDS1, DHX35, BMS1, PCDHGB6, RETREG1, CCN2, TGFBRAP1, SMTNL1, LY6H, CRISPLD1, FKBPL, ANGPT1, USF2, VPS37A, SLCO1C1, HCAR2, IDS, AP5M1, FAM241A, IGSF3, TYW1, ALKBH5, FBXO30, HAUS7, FANCL, ZNF74, CNOT4, CCR7, ARPP21, ATP2C1, SCN1B, PCF11, C19orf67, LRRC66, PHF5A, MAPKAPK5, NR2C1, KLRC1, VPS37C, EIF4EBP1, EPB41, TNS2, USE1, PRPF38A, MAPRE3, IMPDH1, THAP1, SAXO6, ATPSCKMT, ZNF609, STARD7, PPP2R5D, KIAA0319L, CHCHD5, GGT5, TRAP1, UQCR10, CMC1, LFNG, CARNMT1, PRAF2, HMGN2, CAVIN4, SLC9C1, CNOT1, FYCO1, INTS14, NCEH1, GMPR, PVR, ZNF160, CPEB3, PKIG, FOXB1, MVB12B, ZNF256, SAMD4A, PNCK, SEM1, ABCG1, TSPAN11, TOPAZ1, TCEAL7, XPO4, POMK, SRM, NPFFR2, MYG1, ACYP2, LRRN1, MPHOSPH10, VPS25, PURA, CDCP1, PRDM10, TEKT1, TSACC, MAN1A2, MUC6, PWWP2B, ARL1, ALOXE3, RC3H1, RPS21, GAB1, LRRC38, GPR84, BDNF, GLI1, LDLRAD2, PDE4A, GAR1, FADS3, PEX26, RNF144B, NSF, CHTF18, NDUFAB1, STIM2, USH2A, PRELID3A, ZC3HAV1, IFT81, SUSD4, FAM135A, NEXMIF, REEP1, SYT2, PLS3, ZNF627, LTF, HDLBP, SPMIP6, MAPK3, PGPEP1L, DLK2, ALKBH6, KCNJ12, MYH8, EDA, UBAP1, ALOX15, PDLIM5, MAP7D1, KRT73, CIMIP5, C1orf226, KCNK5, VXN, YBX3, SPTBN1, UPK1A, HIPK3, GPATCH2L, LIPM, COX4I2, NME1-NME2, FOXL2NB, LUM, SENP7, ZFAND6, FZD10, AOC2, BGLAP, DMBT1, SYNPO2L, KIAA0586, M1AP, NIPSNAP2, QRFPR, DNM1L, MYOT, STAU1, CDCA7L, MED13L, RAP1GAP2, TUBD1, MRPL30, EGFL7, KRTAP12-1, CACNA1S, SGCD, AKAP1, CSNK1A1, SCN4A, CCNQ, RNF217, NEUROG1, CTDSPL2, CDH15, ZIC1, DNAH14, TRIM24, BZW1, TBC1D19, ZNF358, CAMTA1, UBE2D2, WDR5, UQCC1, SAMD13, CYP2B6, REV3L, SEC22C, STEAP1, HMGN3, WDR20, DLX5, KRT33A, CDK13, KPNA1, ZNF548, TAPT1, CHM, SPDYE8, TSGA10, GALNS, STX2, BTF3L4, SNX7, UTS2R, ZNF212, SPAG16, ALPG, DCLK3, ACTG1, PDF, OR4M2, OGFOD1, TOMM22, ELMO2, ATP11B, GPR42, TEKTIP1, SEMG2, FAM9A, PSMD14, FZD3, SLC6A16, CACNG6, DDR1, TMEM65, ARHGEF37, FEZ1, KRT76, TSLIG3A, SNX14, PCDHAC2, EEF1A2, RP2, PATZ1, TIMM17B, MRS2, USP38, PER3, NKX6-3, CACNG5, MRPS25, KLHL38, HSPBAP1, GOSR2, KCNS1, SMAD1, PHF11, CMC2, PDE9A, STAG1, CCPG1, PHF14, CD82, VPS11, VLDLR, RARRES1, MAP2K6, AP2B1, DISP2, TMED8, NIPA1, ZBP1, EIF4G2, PCDHB15, ZNF532, NTPCR, CAST, TEX12, SLC22A14, ARFIP1, FOXP1, MRPL1, KHDC3L, NELL1, SRP68, HBB, TBC1D25, RUMY2, FAM220A, SLC25A11, EPS8L3, RRAGB, TCP1, ATE1, ANO7, PTPA, CAMK2D, C1orf146, EMSY, PEDS1-UBE2V1, PCSK4, PRND, CRACR2A, FBXO25, ZNF25, ZNF470, SLC49A4, OR5K4, MED10, GRIN1, CCSER2, FASTK, TSHZ3, ABCD1, ELOA2, NDUFV2, SHARPIN, SMLR1, SLC26A8, OTULINL, ZSWIM3, MRPL10, ZER1, ARFGAP3, NME1, MEX3B, UBE2H, FZD9, PDPK1, ELFN2, FRMD6, NOS2, RPRD2, NPR2, FIBCD1, KLHDC1, PINK1, FAIM2, FKBP3, CHD3, SLC35E4, CORO6, STN1, RNF34, THAP2, RGS12, BCAM, GNL3, TBX6, MBOAT1, ZNF610, ZNF736, DLG5, ARIH2, ASB8, USP19, CCDC125, SELPLG, NBEA, RGSL1, SULT4A1, HOXA10, PHACTR2, MTFR1L, BICRA, LRRC2, OR10C1, MOB4, TELO2, NUDC, TTC12, IFRD2, PCDH7, NR3C1, HOMER1, TMEM132C, FAM47C, SYNC, FAM162A, ARL5B, POPDC3, ZNF7, SLC25A3, TMEM69, MEAF6, ZNF775, DHRS7C, AK9, ZEB1, PRLR, TM7SF3, VEGFB, CLEC9A, MCM4, PSME3IP1, ARHGAP6, DNASE1L1, RDH14, MRPL50, FARP2, HES6, THAP5, MCRS1, PARL, ALOX5, OGFOD3, TBX1, COQ6, MSL1, MLIP, OPRPN, CELSR2, CHML, TMEM64, KERA, GAN, BUB3, PUF60, PJA2, GEMIN2, FNDC7, PARP3, KCNJ13, SRA1, GUCA2B, COL11A1, TIAM2, MTMR11, UTS2, IMPG2, LYST, ACVR1B, LRRC7, TAF7, POMT2, SPARC, ZKSCAN7, GSK3A, GOLPH3L, PTPRK, SEMA4G, UNC13A, PPP1R27, SMIM7, TP53BP2, HNRNPA2B1, OR4D2, USP36, ZNF251, RNF150, PHPT1, RBM34, DPY30, NMRK2, KHDC1L, FAM177B, RBM4, ALG12, SMARCD3, HDAC2, CLP1, TXNL1, NFRKB, SORBS2, ZFP82, NDUFAF3, DEFB129, ELP4, MALT1, GYG1, IL23R, CPNE1, MTERF3, HSPB8, ENPP4, MSRB3, KLC2, ZNF319, MAP2K5, VDAC1, OGN, MRPL55, ASH2L, GALK2, GEMIN6, CENPB, SQSTM1, BRCA1, SMIM11, FXR1, CYREN, LIG4, CHCHD4, XIRP2, UACA, NSUN3, ATXN1, DYRK1B, PKHD1, MRPS24, EVI2A, CAPRIN1, RHBDD1, DYRK1A, PCGF1, SLC26A6, LRRC39, OAS3, FZD1, SLC25A12, DNMBP, BAG6, FXYD1, ARHGAP35, KCTD6, PTCHD4, JADE1, CHD7, ONECUT3, PARVB, SIT1, PDK2, STRN4, CDC23, KLHL20, FEZ2, CCNI2, ABCB6, YWHAB, KANSL3, RPS24, DR1, NFIX, MORC2, ASAP1, PBRM1, CHI3L1, FILIP1L, PLPPR2, PATL2, GPN3, ING3, TFG, VPS26A, CLOCK, PHOSPHO2, GRPEL2, SLC39A3, PABPC5, MS4A2, ITGA6, ORC2, COIL, PRKDC, SMIM45, ZNF8, COL6A3, F7, FCGBP, RFXANK, DAZAP1, SERINC4, C1orf87, TBX15, SIRT4, RSRC1, CD99L2, TAGLN3, LTBP2, SVIL, SLC4A1AP, CLPP, FRA10AC1, CNTN6, EID2, RBMXL2, PHETA1, SMIM34, CHRNA1, MTA3, MEGF10, ACTC1, ABCE1, RAB9B, GRB10, NTAN1, CD1E, RAX, ELP5, SLC27A1, NLRP2, PPP1R12B, ZNF133, ECD, ANAPC10, S100PBP, TIMM22, OSBPL9, DNAJA2, IL36B, C21orf91, CLEC3A, CCR2, CFAP44, NOAZFP, AKIP1, POLR2M, NRXN2, XK, CES1, TIPRL, CYB561, NID2, ALDH3A1, COA4, PHF20L1, ADSL, HYDIN, SNCB, WDR86, SLC30A9, PATE3, CLEC2D, COXFA4, RBFA, HIC1, KNDC1, YES1, C1QTNF6, UGP2, FBXW7, DENND5A, TNFSF13B, NFATC3, ELAC2, ERLIN2, EMG1, SST, RPF2, FLOT1, FBXO22, KRT39, LEMD1, WFDC10B, DCHS1, PEX5L, TCP11L1, SMARCC1, PLOD3, CDNF, GCM2, COPZ1, METTL21C, CTHRC1, OBSL1, UFD1, NEK7, RBM20, AWAT2, FBXO40, HOXA3, MTSS1, ZNF80, MRPL28, TVP23B, OPRL1, ACVR2A, C9orf85, MS4A3, PFKFB2, VSTM5, ALDOA, KRT12, UBE2W, UCK2, PLCZ1, TRMT44, GPC1, FGFRL1, CARNS1, GON7, IKZF2, CALHM5, KATNAL1, KCNV2, NADK, RTL8B, ZNF585B, PTPN3, ARHGAP11B, TRIM32, TPPP3, PGAM2, OR6N1, WDR91, SSC5D, CPOX, CMYA5, TPTE2, NDUFAF7, ENKD1, ENO3, DNAJC11, RBM18, LRPPRC, DCUN1D5, HCN3, HDGFL3, FCAMR, RAB23, AVEN, PSPC1, CHCHD7, COL6A2, ZIM2, CKAP5, PHKG1, POLR2J, CEP20, CDC37L1, PTPDC1, KIF26B, NDUFAF5, HAX1, ARMC10, FAM180A, DICER1, HYAL4, MYF5, GLE1, DGLUCY, SLC45A2, GSR, TXNRD1, GORASP1, EGFLAM, EIF4G1, SLC38A4, GRWD1, TOMM20, KRTAP13-1, LAD1, TPPP, SYT11, RER1, UBIAD1, ZDHHC17, TIMM23, SLC25A6, TAOK1, NOL11, GPS1, DCAF1, TGFB1I1, PLEC, NUP214, MAP1B, LGI4, IFIT1, MAD2L1, UBE3A, TSPAN2, ATF3, NANOS1, PPARGC1A, KIAA0930, SLC25A34, LMO1, TCEAL1, PITX1, TIGD7, SERPINI1, ATP8B2, TUBGCP6, AHNAK, DEFA6, SAR1B, MTRF1L, PPFIBP1, RORC, BRD10, THEMIS2, THAP3, CDK10, BANP, B4GALT7, POMP, COLEC11, MTCH2, NLN, SKP1, AP2S1, OR10A7, TRMT5, DPP8, TRABD2A, LEFTY2, MLYCD, LSM2, XRN1, ZNF433, UBA3, DOK5, STK38L, RBM24, HDGFL2, UGT2B17, BRMS1L, PRRG1, HSPB1, PPP1R1C, CLRN1, TSLIG3B, SLC30A5, BMPR1A, RNF146, HSPBP1, ADCY9, DIP2C, OR6C75, RIOK2, ZXDA, UBAP1L, USP16, LMOD2, MRPS33, GALNT13, ARMCX4, S100A7A, NME7, IER5, ADGRF3, RHOJ, RFESD, OSBPL1A, NEDD4, ZNF654, BCL2L12, GAPDH, RPP25L, BOLL, SMIM29, AFG3L2, PSMC3IP, DEF6, ANKRD39, CERT1, DYNC2H1, ELP6, ZNF304, AFF1, TGFBR2, LETMD1, HCFC1R1, DEAF1, OR5B3, TMT1B, MAP2K2, ZNF347, SF3B3, ROBO2, SH3BP5, FBLN2, PID1, FBXO45, SPART, MXI1, CPT1B, NHSL2, KRTAP4-2, BIRC2, ASTN2, ST8SIA3, TASL, NOP14, SGTB, UBA2, ZNF263, DEPDC5, IL3, ZNF571, OR1D4, KCNH1, MED7, SFMBT1, LYPD5, MBD5, TTN, P3H4, COL23A1, LCMT1, SCYL3, MRPL35, ZNF253, CDCA7, GPRC5B, BRMS1, BEST3, FMNL3, RADIL, UCP3, SOX11, RTCA, ARHGEF9, ZNF250, DMPK, SNX13, DNAI4, RPL18A, LDHAL6A, ADAM9, BBS1, SMARCA2, CHTOP, UPK3B, CHRM4, NEMP1, RNF122, SEPTIN4, CMTR2, TOR1AIP2, NDUFS7, PHF8, STUB1, HTR3C, ASPH, MLLT10, NDEL1, APPBP2, ORC3, KCNB1, NTAQ1, SRRM5, MYH7, FOXI3, RAB5B, NMNAT1, MYO1H, MAPK14, COG4, PCNX1, TRIM62, NSD1, FOXN3, MTAP, GAMT, RPL26L1, MYH4, METTL13, SEMG1, ORMDL1, INAFM1, PER2, TRAFD1, CCSAP, IL20RA, EREG, INTS4, KLHL24, ILRUN, ZNF320, CCL25, IRF2, TPBGL, CIAO1, NSFL1C, TACR2, DUSP10, ORMDL2, CCDC112, TMEM117, ZNF92, BTBD9, RTL8A, TAS2R8, STMN2, NRGN, SNX22, STK16, DCAF4L2, PTGFRN, GIMAP6, ASB4, PDCD5, IREB2, SMPD1, TTF1, ARHGAP12, KCNH6, ZNF423, CAMK2B, ADAM32, CEP112, SETD2, WDR4, PIAS2, LLGL2, CAB39L, YIPF5, OPALIN, TRIM55, CREB1, LARP1B, NASP, TMEM229B, CHMP3, HYLS1, TFAP2D, SCMH1, EMC6, FAM185A, CWC25, RNF7, ENTPD5, TRIM35, FZD2, TCF23, IZUMO1, INCA1, BLOC1S2, PARG, C1QL3, GRK6, C17orf100, COL15A1, ANKZF1, CCDC9B, BRWD1, MAST2, KCNK12, HERC4, KCNK16, FITM1, CUL5, ZBTB34, METTL6, CBY3, LRRC8E, MCAT, SAMSN1, USP21, DGKZ, ADSS1, TMOD2, CA3, HCRT, MYOZ2, UQCRHL, RGMA, EVC, POTEJ, DIO3, ATP6V1C1, MYL1, MMP28, BICD2, ZIM3, CEP104, MAP3K20, UHMK1, KIAA0825, PCDHA6, PGBD5, BCL2L13, TOP1, SULT1B1, HAS2, HRAS, THNSL1, COPZ2, EMC2, AZI2, CUEDC1, SAG, STAM, ANTXR1, ADAMTS3, ANK1, CABYR, CLDN16, FBXO11, SCHIP1, RNF220, OR8G1, GREB1, MORC4, EMC4, ZFP30, PGK2, ANKRD52, RMND1, LZIC, NANP, ADD2, DMAC2L, PDXDC1, GAGE5, ARAF, SYT9, TXNRD3, ATP5ME, SLX4IP, ACBD3, ZNF70, IL22, TRUB1, METTL21A, GJB6, ZFPM1, CPLX1, OR1S1, LRRC63, CACNB1, CAPN10, UGGT1, RPL41, SGCB, SLC16A5, PSMG1, ZNF175, SMARCA1, UNC119, FSIP2, PAK1IP1, CORO2A, UBXN1, CT55, ANKRD37, OLFM1, PCTP, CDYL2, PHKA1, C16orf54, RPS6KA5, RYR1, C16orf90, FSIP1, ADH7, RPL6, ANKRD46, PLA2R1, ABHD2, POSTN, STMND1, OR2M4, RREB1, BTBD1, FSD2, ACTA1, HAGHL, TMEM61, BROX, HECTD1, EHMT2, GNA14, FRZB, TRAPPC13, NKX2-6, TP63, FMNL2, HHATL, IFT20, PCNA, C21orf58, GPATCH8, ZNF608, EAF1, LCN1, MAN2B2, PRDM16, ASGR2, EYA4, FNDC5, IL33R, SERINC1, NUP42, DESI2, PCDH11X, PIR, MRAP2, H2BC18, EXOC7, PTP4A3, PKP3, CYB5R2, NACAD, BPIFB4, TEAD2, LIMD2, PTPRH, MRPS12, ZNF225, CCDC66, VPS13A, ZNF280D, EIF3CL, TSR1, TMEM254, E2F5, DIS3L2, MTRR, GPER1, ARMC8, MED27, DCLK1, SLC67A2, CTAG2, MAPT, SPATA31C1, MAGEA1, TAF13, SLC26A9, PFKM, CCDC81, CRYBB3, OR10A3, GPR174, FTMT, KRTAP10-11, TCEA2, OR2W3, AFF4, EFHB, DTWD1, EIF1AX, ATP5IF1, CDC42EP3, NHP2, ZNF844, UGT2B7, NOA1, VPS50, RCOR3, DHX40, G3BP2, NCOA3, COG3, ARID5A, ATL1, RAB4A, IGSF10, VPS41, ITGB1BP2, UQCR11, C1GALT1C1L, SLC15A1, LAMB2, TDRD12, PPM1B, UTP11, CXCR3, CDKN1A, LDAF1, CDH13, OR4C3, BLM, MAK, MYO3A, FSTL5, RIIAD1, DNAJC18, PAIP1, SP3, FBXW11, HAT1, TTYH2, PSMB2, TBX3, CNBP, MID2, TUBGCP2, RUFY3, LGALSL, RUNX3, SLC16A10, GLT8D1, SPECC1, STXBP5, HSF4, BMP1, PUS7L, RBM17, PREPL, NEURL2, SF3B4, NKAIN2, DPH5, GABBR1, GIN1, CYSLTR1, ARHGAP19, SMIM8, ZNG1A, TPM1, VSTM2A, VWA8, CLCC1, MANEA, ANXA6, UMODL1, KIAA0513, COQ9, XPO1, EIF3E, DVL1, COG5, NR3C2, SPEM1, ZFP69B, TMEM223, MGARP, DOHH, ARK2N, PCBP2, ZNF701, RTN1, EGLN2, BRSK2, DSC2, MTR, CAPSL, UBE2E3, KBTBD3, SLC18A1, SZT2, CAMK1D, PPM1A, ATP5F1C, NOTUM, MIS12, FAM184B, MRE11, CS, C16orf78, CCDC136, USP13, MIMS1, PHF2, SNRPN, SEZ6L, BCL7A, BTG2, ANKRD23, TAF6, RHBDD3, UPF3A, NRSN2, VAMP4, PLBD2, SNU13, DPP6, DSTYK, ANAPC7, IL37, MRPS9, PAPPA2, RASL11B, STMN1, PRDX2, COX16, ISY1, ATP5PD, OR5T1, MAPKAPK3, MYT1L, TGFA, GABPA, EIF3I, SOWAHA, QKI, SH3TC2, MYCL, ZDHHC2, NGDN, NAALAD2, PTPRS, UCHL5, PSMD7, GCFC2, DHRS9, PDSS1, MRPL4, DTNA, CEP41, PPIL3, LYRM2, PPP2CB, ZMAT5, INSYN1, TACC2, TRAPPC8, TNIK, CPLX2, MN1, RNF151, CACNG1, GPRC5C, GIT1, RHOT1, ERI2, SRFBP1, NT5DC3, RPS6KA3, PKDREJ, AKT1, LAMP2, RBBP7, MTMR3, FARP1, TIRAP, GMNC, HEPACAM, SSRP1, NAIP, TREX2, AGL, H2BC9, SMYD1, KLC1, COL6A5, GTPBP8, SPOPL, OLFML2B, SULF1, KRTAP20-4, CD22, XIRP1, TCF15, ZUP1, PRR27, PPM1G, SIAH3, PALLD, MON2, ENAH, TRIM33, RPGR, CHORDC1, NR4A1, RNF207, DACT1, CTBP1, HIF1A, TMEFF2, BCL7C, CASKIN2, BLOC1S5, ARHGAP25, BIN1, PDCD4, SCD5, ZBTB41, SIRT2, EFCAB11, HCFC2, SLC71A2, ITIH6, TRPT1, PRCC, EMP1, P2RY2, HELZ, ZNF329, ZNF302, AGFG1, CIC, NDUFA11, PHTF2, RBM45, TCP10L, VPS36, ABCF2-H2BK1, NOP2, COMMD10, TRIM60, PPP6R2, HCAR3, ADGRA1, TBC1D28, LIPT1, DOCK3, NUDT11, CRHBP, EIF5, PRPF18, TRMT2B, ZMAT2, ROPN1B, ELK3, R3HDM1, SFT2D2, ATP1B4, FBXO32, SHKBP1, C5orf22, GARIN3, CR1L, GABPB1, HAVCR2, TNFRSF4, FBXW8, SIGLEC12, GPBP1L1, NKIRAS2, SMIM13, DPH3, METAP2, STAMBP, PGM5, MRPL47, FHOD3, TIAL1, CDIPT, LGALS9C, POLR3G, PDE5A, AAK1, SNAP29, PIN4, ZNF227, MAMSTR, KLHL41, PCDHGC3, PLAAT1, KDM7A, ATP2A2, VPS16, FAM20C, MICALL2, CFAP144, CHIC1, PIEZO2, EXOSC8, KHDRBS3, DENND4C, BSX, H2BC21, SH2B2, ACTRT2, IL10, TAGLN, MRPS23, SERINC2, OSGEP, FAM124A, COXFA4L2, FAM171A2, CLEC4E, ABL2, KRTAP17-1, H2BC1, GABRB2, FOXL1, EDARADD, CAMK2G, SMPX, PDGFA, HES4, MYOD1, KIDINS220, KDM4B, PKIA, BRD3OS, ZNF407, PIP5K1B, PPP1R7, FASTKD1, PLCD3, CRYBA1, TUBB2B, GRK7, CALN1, RGR, CMSS1, JPT1, MUC4, PRMT7, RALGDS, ZNF35, PUS3, SLC44A5, CCDC88A, DPH2, MAP2K4, KLHL34, NGRN, SAMD1, NQO1, FASTKD3, SLMAP, CLTCL1, GDF11, BBIP1, MSH4, OR10X1, SPARCL1, EIF4ENIF1, PANX1, MSTO1, PAIP2, HTN3, PRAMEF17, RPL10, NVL, TMEM151B, PPP1R3B, MARCHF9, TMPRSS11B, WFDC2, CISD1, MLH3, P2RY10, MYH3, PLEKHG7, DDIT4L, IFNE, RRP9, PRKAB2, TGFB2, CCDC198, MAGED2, TFCP2, COPS4, CDK8, TAOK2, RBBP5, PITX2, TBC1D24, ITSN1, AQP4, MIA2, ZMIZ2, SHANK2, GPHN, TENT4A, KPNA4, HIF1AN, TOMM40L, OSGEPL1, NANOS3, EML4, USP48, PPP2R3B, SRPRB, INPP5J, MFAP1, AADACL2, PROSER1, UROS, RGS5, OR9G1, R3HCC1, CSNK1G3, FAM89B, HACD1, EPHB1, PYGM, KCNK2, CCT6B, AARS1, SPEF1, BIVM, SLC22A12, MATN1, FMC1, CRY2, C16orf96, ZNF479, TWNK, CPSF4, FYB1, ZNF488, ERCC6L2, ZNF14, WDR47, KIF2B, GPR107, TNN, CPNE7, MNT, LAMA2, CHST2, PABPC4, HPS5, SLC32A1, CWF19L1, HAL, C12orf76, SIM1, TSPAN17, MROH8, TRAM2, MTDH, UPF3B, PHKB, LRP4, TNFRSF10B, ADCK1, PLXDC2, CSPG5, ZNF606, CEP152, PPTC7, TEX50, PDE4DIP, CHRFAM7A, CNNM4, RNASE1, MYBPC1, CCDC85A, ZNF565, PUS10, SUPT3H, COL5A2, LAMTOR3, PRR15, RANBP3, NNT, SLC6A5, TMEM132B, TAB1, OXTR, WFIKKN1, SPTY2D1, TCF12, EZH1, ALDH5A1, KLC4, GRIN3A, ABCC9, TRAF6, TADA3, APOBEC3C, VSTM4, PRR19, FEM1A, TSC1, CASQ1, CD80, FOXK1, RUNX1T1, HMCES, ART3, CD58, RITA1, LONRF2, RGS19, NMD3, MYOG, TATDN1, ELOC, IFT38, TSPEAR, MRPL33, RNH1, GPN2, PCED1A, DAPK2, ZNF77, KRTAP19-1, IFT74, FAM193A, WDR37, GNG5, PAQR3, LVRN, POLR3H, FASTKD4, ATG4D, ZNF799, NCDN, PIP4K2A, ADGRB1, ATAD1, LPO, EMC3, DROSHA, AMER1, PHC3, OR4L1, CCNI, VCPIP1, TGM5, NOL3, GOPC, MATR3, HOXA9, SSBP1, FERMT1, KDM4C, PRRC2A, CACNA1G, KMT5A, PRR13, B4GALNT3, CYB561D1, FGF13, NEB, SLIRP, EDN2, VGLL2, LYSET, PCDHA1, CDRT15, KLHL32, PMS1, C17orf58, CLDN4, TRIM37, SMG7, CCL3L1, OR7A10, SUDS3, FOCAD, NHLRC4, HTR4, TMED5, LNPK, SLC12A2, MAP4, CSTF3, RBPJ, BHLHE23, CAPZA1, MRPL44, NES, DUSP28, TRIM13, TRIM36, GINS1, OR2A14, LRP8, TIMM29, SMTNL2, CHRNB1, STEAP4, RFXAP, MORC3, BYSL, FEZF1, MRPL11, PTCD2, HPS4, IL17RC
Column: NIHMS1988356-supplement-1.xlsx-ST2_SkMus_DEG-Unnamed_6

Paper: PMC11686573 (part 2 of 5)
